Paper: PMC11863497
Gene lists read by software from the paper's tables and supplementary files (Rummagene). Names were converted to human gene symbols, whatever the organism studied; row order is not kept.

Column: mmc1.pdf-3-Antibody_Target; mmc2.pdf-15-Antibody_Target
Genes (12): CD14, CD4, CD19, CD8A, PTPRC, PROM1, CD33, CD38, CD34, CD7, NCAM1, THY1
